Paper: PMC12575648
Source: Rummagene, which extracts columns of genes from supplementary tables. Genes are given as human symbols even where the study used another organism, and not in the table's order.

Column: 43856_2025_1201_MOESM4_ESM.xlsx-DEG_Fig_3a-gene
Genes (267): AARS1 ABHD16A ACSF2 ADAM15 ADARB1 ADGRG1 AHNAK AHR AKAP12 ALDH3B2 ALX3 ANKRD36B ANXA1 ANXA2 AP1S2 APOBEC3A_B APOC1 APOD ATG14 ATP1B1 ATP6V0E1 ATRX AVPR1B B2M BARHL2 BASP1 BTBD6 C1QC C1QL3 C4BPB C4orf46 CALHM4 CAV1 CAVIN3 CCDC13 CCDC137 CCDC97 CD164L2 CD22 CD44 CD59 CD74 CD9 CDC50A CDH19 CELF4 CFAP126 CFAP99 CLIC4 COL1A1 COL20A1 COL3A1 COL6A1 COMT COXFA4L3 CPNE5 CRHR1 CRYAB CT47B1 CTHRC1 CTSA CTSB CTSZ CXCR4 CYP2A6 CYP2W1 DAAM2 DDIT4 DHRS3 DPYSL2 DTX3L DUSP1 EBI3 EFHD1 EGR1 EIF2AK2 EMP1 EPHA3 EPSTI1 FCF1 FCGR2C FGF21 FOS FZD8 GDF15 GLRA1 GMPR GPNMB GPR141 GPX3 GZMB H1-7 H3C3 HBA1 HBA2 HELZ2 HES1 HLA-A HLA-B HLA-C HLA-DPA1 HLA-DRA HLA-E HMGCLL1 HOXD3 HOXD4 HP1BP3 HPGDS HSF4 HSP90B1 HSPA1B IFI27 IFI44 IFI44L IFI6 IFIH1 IFIT1 IFIT3 IFITM1 IFITM3 IFNA16 IFNL1 IGFBP2 IGHMBP2 IGSF23 IRF7 ISG15 ISOC1 ITGB1BP1 ITPRIPL2 KANK3 KCNH3 KCNJ9 KCNK4 KDM4B KRT28 LCN8 LGALS1 LGALS3 LIN28B LIPE LRAT LY6E MAGEA4 MALRD1 MAPKBP1 MESP1 MFSD6L MIA MMP9 MOXD1 MYL12A MYOM3 MZT2B NBPF15 NDRG1 NKX1-1 NKX6-2 NOS3 NREP NTS NUDT8 NUPR1 OAS1 OAS2 OAS3 OBSCN OPTN OR10G3 PARP12 PARP14 PCM1 PDCL3 PDK4 PDZD2 PGAP6 PGRMC2 PLAAT3 PLSCR1 PMP22 PNRC1 PRAC2 PRAME PRKRIP1 PRPF39 PRRG3 PRSS23 PSMB8 PTBP1 PYGB RAB6A RFX2 RGS7BP RIGI RNH1 RSU1 RUNX1 S100A1 S100A4 S100A6 SAA2 SAMHD1 SARDH SBSN SCARB2 SDCBP SERPINA1 SERPINA3 SERPINE2 SGK3 SIRT6 SLC22A23 SLC25A52 SLC36A4 SLFNL1 SMAD7 SMIM23 SNX3 SOD1 SORBS2 SOX11 SP100 SP110 SPANXA1 SPARC SPATA2L SPTBN1 SRPX STAT1 STBD1 STYK1 SUPT7L TAL1 TAP1 TBC1D25 TEDC2 THEM5 TIE1 TM4SF4 TMEM140 TMEM41B TMSB4X TMX3 TNC TRAF3IP3 TRAM1 TRIM22 TRIM45 TTC33 TUBA3D TUBB2A TUBB4A TXNIP TYMP UBB UBE2L6 UTRN VAPA WIPI1 WNT10A WNT3 XAF1 ZBTB7B ZC3HAV1 ZIM3 ZNF28 ZNFX1

Column: 43856_2025_1201_MOESM4_ESM.xlsx-DEG_Fig_3b-gene
Genes (63): ADAM23 ADGRG1 AIF1L AKAP12 ALDOA CAV1 CBR3 CCL19 CD59 CSTB CXCL9 DSTN EPHA3 FGFRL1 GPR37 GPX3 GXYLT2 HLA-DQB1 HOXD3 HOXD4 HSPA1A IFI44L IFI6 IFITM1 IFITM3 IGFBP2 IGLL5 IL32 ISG15 JCHAIN LCP1 LDHA LGALS3 LIN28B MEGF10 MOXD1 MPZ MUSTN1 MYL11 NDRG1 NTS NUPR1 PEG10 PGAP6 PHAX PTP4A1 PTPRC RIPK4 S100A1 S100A6 SLC26A2 SLITRK6 SPANXA1 THBS4 TMBIM1 TTN TUBB4A UBD UBE2H USP17L15 VCAM1 VIM WNT8A
